Source: Rummagene, which extracts columns of genes from supplementary tables. Genes are given as human symbols even where the study used another organism, and not in the table's order.

Genes (51): NT5E TNFRSF9 TNFSF14 LGALS9 TNFRSF4 CD27 CD200R1 NRP1 VTCN1 CD70 CD276 KIR3DL1 CD244 TNFRSF14 CTLA4 TNFSF4 LAG3 CD80 CD40 LAIR1 TNFSF15 ADORA2A CD86 HHLA2 IDO1 CD200 TNFSF9 TNFRSF25 HAVCR2 SIGLEC15 TNFRSF18 BTNL2 TIGIT TNFRSF8 ICOSLG PDCD1 CD28 ICOS CD48 CD274 CD160 CD44 FGL1 PDCD1LG2 BTLA ENTPD1 NCR3 IDO2 TMIGD2 TNFSF18 CD40LG
Column: DataSheet_2.xlsx-checkpoint-id
Caption: Click here for additional data file

Paper: PMC8738081
